Source: Rummagene, which extracts columns of genes from supplementary tables. Genes are given as human symbols even where the study used another organism, and not in the table's order.

Genes (6): BAX, BCL2, BDNF, CAT, DDC, SOD2
Column: ijms-26-11746.nxml-Table_2-Gene

Paper: PMC12692513
